Paper: PMC6591256
Gene lists read by software from the paper's tables and supplementary files (Rummagene). Names were converted to human gene symbols, whatever the organism studied; row order is not kept.

Column: 41598_2019_45651_MOESM2_ESM.xlsx-USR-Upstream_Regulator
Caption: Dataset 1
Genes (32): APOE, BMAL1, CEBPB, CFB, CREM, CSF2, EGR1, EHF, EP400, ESR1, FOXM1, FOXO1, HNF4A, HOXA10, IKBKB, IKBKG, IL10, IL17A, IL1B, IL6, INSIG1, KDM5B, KLF4, NCOA3, NR1H3, NR3C2, NUPR1, PGR, PPP3R1, RETNLB, RHO, TLR3
